Gene lists read by software from the paper's tables and supplementary files (Rummagene). Names were converted to human gene symbols, whatever the organism studied; row order is not kept.

Genes (5): ALYREF, AQP1, CD1D, PSMD1, TRPV1
Column: sensors-21-02074.nxml--Unnamed_12
Caption: modes. The eight different modes of operation of the ANTIGONE ASIC are presented in **Table 2**  Operation modesR3COREFVR1VS3D1S1

Paper: PMC8002162
